Paper: PMC12894422
Source: Rummagene, which extracts columns of genes from supplementary tables. Genes are given as human symbols even where the study used another organism, and not in the table's order.

Column: JAMC-2026-3075224-s001.docx-0-CFTR
Genes (37): INSR, SERPINA1, PPARG, TGFBR1, HLA-A, SLC5A2, DPP9, KCNN4, ERBB2, IL2, BCL2L1, RARA, MMP14, SERPINE1, TYMP, CCR2, PIK3CB, CXCR1, CDK1, ALOX5, MT-ND4, VDR, AXL, EHMT1, ALB, PDE4A, JUN, FGF2, VEGFA, CHAT, RAF1, GANAB, MAPK3, ITK, IGFBP3, CASP3, FHIT

Column: JAMC-2026-3075224-s001.docx-0-STAT3
Genes (37): NFKB1, GUSB, MET, ADCY10, NOS1, CTSL, APP, ADA, PTGS2, ABCB1, CCR3, TRPV4, HDAC1, PLAU, LGALS3, TACR1, KIT, SNCA, TACR3, CDK2, SLC6A3, MMP3, MANBA, FUCA1, CASP8, AR, MMP2, TLR9, HIF1A, CTSC, EGFR, SELL, ATP1A2, PLA2G4A, MAPK14, STAT6, XPO1

Column: JAMC-2026-3075224-s001.docx-0-IL6
Genes (37): REN, PLG, MAP2K1, ASAH1, PDGFRB, PIK3CD, HSP90AA1, KDM5C, PON1, HRAS, HPRT1, LCK, XDH, PNP, ELANE, IGF1R, NFKB2, HSPA1A, KDR, NFE2L2, FGFR1, GLA, FLT1, MMP9, ALPL, PLA2G2A, SRC, PIK3CG, RORC, ACHE, KMT2A, P2RX7, TTR, AKT3, TOP2A, GLUL, ABCC1

Column: JAMC-2026-3075224-s001.docx-0-TNF
Genes (37): MAPT, ADRB2, ENPP1, PARP1, EPHB4, PPARA, GSTP1, CX3CR1, EZH2, PLA2G7, RNASEL, PRKCA, SETD2, PABPC1, PIK3R1, GLB1, TYK2, NR1H4, ESR1, CHEK2, MMP7, EDNRA, ACE, ARG1, SELE, COMT, MGMT, XIAP, ODC1, NQO1, NR3C1, BMP4, PIK3CA, IKBKB, SYK, CTSD, EPHX1

Column: JAMC-2026-3075224-s001.docx-0-IL1B
Genes (37): CCR1, ADAM17, BCL2, MYLK, CYP2D6, NTRK2, LIMK1, GAA, GSK3B, FLT4, APEX1, MAPK10, ANPEP, ABL1, ALK, CD38, SIGMAR1, G6PD, PRKDC, LPL, TERT, CASP1, AGTR1, BRD4, CDK4, NOX1, ACE2, UQCRB, CREBBP, JAK1, CYP1A1, HMOX1, CYP1A2, CXCR2, NTRK1, JAK3, AKT2

Column: JAMC-2026-3075224-s001.docx-0-TLR4
Genes (37): SELP, MMP8, TRPV1, RET, NOS3, TH, SLC37A4, JAK2, MCL1, MIF, TYR, PTGS1, MDM2, MB, CTSB, PLAT, HSPA8, PRKCD, RAC1, HDAC9, SIRT1, MAPK1, HNF4A, CD81, PTPN11, TK2, DNMT3B, BCHE, RARB, BRAF, DNMT1, MAPK8, MAP3K14, PDGFRA, CFD, MTOR, CYP3A4

Column: JAMC-2026-3075224-s001.docx-0-STAT1
Genes (36): GLI1, ALDH2, VHL, CYP2C19, IDO1, KDM4C, AKT1, EDNRB, PTPRC, FLT3, NOS2, CDC45, EIF2AK2, PRKACA, RXRA, F2, HSPA5, DPP4, HDAC2, EP300, MMP1, TYMS, PLEC, VCP, CDC42, F3, MAN2B1, SCN9A, PRF1, GAPDH, TEK, GRB2, MPO, PCNA, TP53, HEXB

Column: JAMC-2026-3075224-s001.docx-2-CFTR
Genes (13): MYLK, NFKB1, IDO1, DPP4, TACR1, CXCR1, HDAC2, PON1, MAPK14, NFE2L2, ALB, NOS2, AR

Column: JAMC-2026-3075224-s001.docx-2-STAT3
Genes (12): HSP90AA1, ERBB2, JAK1, PARP1, PLA2G4A, EGFR, ITK, ADRB2, CYP1A2, HMOX1, F2, TLR9

Column: JAMC-2026-3075224-s001.docx-2-IL6
Genes (12): HDAC1, SELL, CASP3, MMP9, MPO, CCR2, CASP8, TRPV4, ALDH2, NR3C1, ARG1, ELANE

Column: JAMC-2026-3075224-s001.docx-2-TNF
Genes (12): CCR3, NQO1, CXCR2, ACE, NOS1, ADA, HDAC9, SERPINE1, SELP, CX3CR1, MMP2, CREBBP

Column: JAMC-2026-3075224-s001.docx-2-IL1B
Genes (12): PDGFRA, JUN, PIK3CG, ALOX5, PDE4A, EPHX1, ACE2, PIK3CD, TGFBR1, SRC, PLA2G7, XDH

Column: JAMC-2026-3075224-s001.docx-2-TLR4
Genes (12): TRPV1, TERT, ABCB1, VEGFA, PTGS1, FLT1, MMP3, AKT1, MMP1, SELE, EDNRA, CYP3A4

Column: JAMC-2026-3075224-s001.docx-2-STAT1
Genes (12): MMP8, SYK, STAT6, PTGS2, MAPK3, NOS3, PPARG, BCL2, PRKCA, IL2, PLA2G2A, MIF

Column: JAMC-2026-3075224-s001.docx-3-Target
Genes (9): TP53, IL6, BCL2, JUN, ESR1, STAT3, MMP9, SRC, GAPDH

Column: JAMC-2026-3075224-s001.docx-3-Target_1
Genes (10): TNF, HIF1A, HSP90AA1, AKT1, CASP3, ALB, NFKB1, PPARG, EGFR, MAPK3
